Paper: PMC8387287
Gene lists read by software from the paper's tables and supplementary files (Rummagene). Names were converted to human gene symbols, whatever the organism studied; row order is not kept.

Column: main.nxml--Gene; mmc2.xlsx-ST14-Unnamed_15; mmc2.xlsx-ST14-Unnamed_19
Caption: p values of 7.52 × 10−6, 5.03 × 10−3, and 2.81 × 10−6, respectively; **Table 4**  Gene-based tests identify low-frequency and rare variants in CFH, CFHR2, and CFHR5 associated with age-related macular degenerationCFHCFHR1CFHR2CFHR3CFHR4CFHR5
Genes (6): CFH, CFHR1, CFHR2, CFHR5, CFHR3, CFHR4
